Gene lists read by software from the paper's tables and supplementary files (Rummagene). Names were converted to human gene symbols, whatever the organism studied; row order is not kept.

Genes (9): NNMT, GAPDH, CD36, ACOX1, FASN, IL6, SLC27A2, AOX1, FABP4
Column: KGMI_16_2390164.nxml-Table_1-Gene_name

Paper: PMC11332628
